Gene lists read by software from the paper's tables and supplementary files (Rummagene). Names were converted to human gene symbols, whatever the organism studied; row order is not kept.

Genes (553): ADNP AEBP2 AFF1 AGO2 AHR AHRR APOBEC3B AR ARHGAP35 ARID1B ARID2 ARID3A ARID4B ARID5B ARNT ATF1 ATF2 ATF3 ATF4 ATRX BACH1 BATF BCL10 BCL11A BCL11B BCL3 BCL6 BCLAF1 BHLHE40 BMI1 BPTF BRCA1 BRD3 BRD4 BRD7 BRF2 CARM1 CBFB CBLL2 CBX1 CBX2 CBX3 CBX5 CC2D1A CCNT1 CCNT2 CDC5L CDK12 CDK7 CDK8 CDX2 CEBPA CEBPB CEBPD CEBPG CEBPZ CHAF1A CHAMP1 CHD1 CHD2 CHD3 CHD4 CHD7 CHD8 CREB1 CREB3 CREB3L1 CREM CTBP1 CTBP2 CTCF CTCFL CUX1 DACH1 DDX11 DEAF1 DRAP1 E2F1 E2F4 E2F5 E2F6 E2F7 E2F8 E4F1 EBF1 EBF3 EGR1 EGR2 ELF1 ELK1 ELK4 EP300 EPAS1 ERG ESR1 ESRRA ETS1 ETS2 ETV1 ETV4 ETV5 ETV6 EWSR1 EZH2 F2RL1 FEZF1 FLI1 FOS FOSL1 FOSL2 FOXA1 FOXA2 FOXA3 FOXD3 FOXJ2 FOXK2 FOXM1 FOXP2 FUS GABPA GABPB1 GATA1 GATA2 GATA3 GATA4 GLI2 GLI4 GLIS1 GLIS2 GMEB2 GREB1 GRHL2 GTF3C2 HBP1 HCFC1 HDAC2 HDAC3 HDAC6 HDAC8 HECTD1 HES1 HEY1 HHEX HIF1A HINFP HIRA HLF HMBOX1 HMG20A HMG20B HMGB2 HMGN3 HMGXB4 HNF1A HNF4A HNF4G HOMEZ HOXB13 HSF1 IKZF1 IKZF5 ILK INO80 INSM2 INTS11 INTS13 IRF1 IRF2 IRF3 IRF4 IRF5 IRF9 JMJD1C JMJD6 JUN JUNB JUND KAT2A KAT2B KDM1A KDM3A KDM4A KDM5A KDM5B KDM6A KDM6B KLF1 KLF10 KLF11 KLF13 KLF16 KLF4 KLF6 KLF7 KLF8 KLF9 KMT2A KMT2B KMT2C KMT2D LCORL LEF1 LHX2 LMNB1 LMTK3 LYL1 MAFF MAFG MAFK MAML3 MAP1LC3B MAX MAZ MBD1 MBD2 MBD4 MCM2 MCRS1 MECP2 MED1 MED12 MEF2A MEF2C MEIS2 MEN1 MEPCE MITF MIXL1 MLLT1 MLX MNT MORC2 MPHOSPH8 MXI1 MYB MYBL2 MYC MYNN MYRF MZF1 NAB2 NANOG NCAPG NCAPG2 NCAPH2 NCOR1 NELFE NEUROD1 NFATC1 NFATC3 NFE2 NFE2L2 NFIA NFIB NFIC NFIL3 NFKB1 NFXL1 NFYA NFYB NFYC NIPBL NKRF NKX2-1 NOTCH1 NR2C1 NR2C2 NR2F1 NR2F2 NR2F6 NR3C1 NR4A1 NRF1 NUP98 OSR2 OTX2 OVOL3 PAF1 PARP1 PAX5 PAX6 PBX2 PBX3 PCGF2 PGR PHF6 PHIP PIAS1 PKNOX1 POU2F2 POU5F1 PPARG PPARGC1A PRAME PRDM1 PRDM4 PRDM6 PRKCQ PRKDC PROX1 PTTG1 RAD21 RARA RB1 RBL2 RBPJ RCOR1 RCOR2 REL RELA RELB RERE REST RFX1 RFX5 RLF RNF2 RUNX1 RUNX2 RUVBL1 RUVBL2 RXRA RXRB SAP30 SCRT1 SETDB1 SFPQ SIN3A SIRT1 SIX5 SKI SKIL SMAD1 SMAD2 SMAD3 SMAD5 SMARCA1 SMARCA2 SMARCA4 SMARCA5 SMARCB1 SMARCC1 SMC1A SMC3 SMN1 SON SOX13 SOX5 SOX6 SP1 SP2 SP5 SP7 SPDEF SPI1 SREBF1 SREBF2 SRF STAG1 STAG2 STAT1 STAT2 STAT3 SUMO2 SUPT20H SUZ12 TAF1 TAF15 TAF7 TAL1 TASOR TBL1XR1 TBP TBX21 TBX3 TCF12 TCF3 TCF7 TCF7L2 TDRD3 TEAD1 TEAD2 TEAD3 TEAD4 TET2 TFAP2A TFAP2C TFAP4 TFDP1 TFE3 TGIF2 THAP1 THAP11 THRB TOP1 TP53 TRIM22 TRIM24 TRIM25 TRIM28 TRPS1 TSC22D4 TSHZ1 UBTF USF1 USF2 VEZF1 WT1 XBP1 XRCC4 XRN2 YAP1 YBX1 YY1 ZBED1 ZBED5 ZBTB11 ZBTB12 ZBTB2 ZBTB21 ZBTB25 ZBTB26 ZBTB33 ZBTB40 ZBTB48 ZBTB49 ZBTB5 ZBTB6 ZBTB7A ZBTB7B ZC3H8 ZEB1 ZEB2 ZFP1 ZFP3 ZFP41 ZFP69B ZFP91 ZFX ZGPAT ZHX1 ZHX2 ZKSCAN1 ZKSCAN8 ZMIZ1 ZMYM2 ZMYM3 ZMYND8 ZNF133 ZNF138 ZNF140 ZNF143 ZNF146 ZNF148 ZNF155 ZNF157 ZNF16 ZNF175 ZNF18 ZNF184 ZNF19 ZNF197 ZNF202 ZNF205 ZNF211 ZNF214 ZNF217 ZNF23 ZNF239 ZNF24 ZNF263 ZNF266 ZNF274 ZNF280A ZNF280D ZNF282 ZNF3 ZNF302 ZNF316 ZNF318 ZNF324 ZNF34 ZNF341 ZNF354C ZNF384 ZNF391 ZNF395 ZNF404 ZNF407 ZNF423 ZNF426 ZNF444 ZNF449 ZNF488 ZNF510 ZNF511 ZNF512 ZNF512B ZNF513 ZNF514 ZNF516 ZNF521 ZNF529 ZNF530 ZNF544 ZNF547 ZNF548 ZNF549 ZNF555 ZNF558 ZNF560 ZNF561 ZNF580 ZNF584 ZNF585B ZNF589 ZNF592 ZNF600 ZNF610 ZNF614 ZNF623 ZNF626 ZNF629 ZNF639 ZNF644 ZNF652 ZNF654 ZNF660 ZNF670 ZNF680 ZNF687 ZNF701 ZNF707 ZNF711 ZNF740 ZNF747 ZNF76 ZNF766 ZNF785 ZNF791 ZNF792 ZNF8 ZNF83 ZNF837 ZNF843 ZSCAN16 ZSCAN23 ZSCAN29 ZSCAN5A ZSCAN5C ZSCAN9 ZXDB ZZZ3
Column: 13059_2025_3916_MOESM5_ESM.csv--TF

Genes (527): ADNP AEBP2 AFF1 AHR AHRR APOBEC3B AR ARHGAP35 ARID1B ARID2 ARID3A ARID4B ARID5B ARNT ATF1 ATF2 ATF3 ATF4 ATRX BACH1 BATF BCL10 BCL11A BCL11B BCL3 BCLAF1 BHLHE40 BMI1 BRCA1 BRD3 BRD4 CARM1 CBFB CBLL2 CBX1 CBX2 CBX3 CC2D1A CCNT1 CCNT2 CDC5L CDK12 CDK7 CDK8 CDX2 CEBPA CEBPB CEBPD CEBPG CEBPZ CHAF1A CHAMP1 CHD1 CHD2 CHD3 CHD4 CHD7 CHD8 CREB1 CREB3 CREB3L1 CREM CTBP1 CTBP2 CTCF CTCFL CUX1 DACH1 DDX11 DEAF1 DRAP1 E2F1 E2F4 E2F5 E2F6 E2F7 E2F8 E4F1 EBF1 EBF3 EGR1 EGR2 ELF1 ELK1 ELK4 EP300 EPAS1 ERG ESR1 ESRRA ETS1 ETS2 ETV1 ETV4 ETV5 ETV6 EZH2 F2RL1 FEZF1 FLI1 FOS FOSL1 FOSL2 FOXA1 FOXA2 FOXA3 FOXJ2 FOXK2 FOXM1 GABPA GABPB1 GATA1 GATA2 GATA3 GATA4 GLI2 GLI4 GLIS1 GLIS2 GMEB2 GREB1 GRHL2 HBP1 HCFC1 HDAC2 HDAC3 HDAC6 HECTD1 HES1 HEY1 HHEX HIF1A HINFP HIRA HLF HMBOX1 HMG20A HMG20B HMGB2 HMGN3 HMGXB4 HNF1A HNF4A HNF4G HOMEZ HOXB13 HSF1 IKZF1 IKZF5 ILK INO80 INSM2 INTS11 INTS13 IRF1 IRF2 IRF3 IRF4 IRF5 IRF9 JMJD1C JMJD6 JUN JUNB JUND KAT2A KDM1A KDM4A KDM5A KDM5B KDM6A KDM6B KLF1 KLF10 KLF11 KLF13 KLF16 KLF4 KLF6 KLF7 KLF8 KLF9 KMT2A KMT2B KMT2C KMT2D LCORL LEF1 LHX2 LMNB1 LMTK3 LYL1 MAFF MAFG MAFK MAML3 MAP1LC3B MAX MAZ MBD1 MBD2 MBD4 MCM2 MCRS1 MECP2 MED1 MED12 MEF2A MEF2C MEIS2 MEN1 MEPCE MITF MIXL1 MLLT1 MLX MNT MORC2 MPHOSPH8 MXI1 MYB MYBL2 MYC MYNN MYRF MZF1 NAB2 NANOG NCAPG NCAPG2 NCAPH2 NCOR1 NELFE NEUROD1 NFATC1 NFATC3 NFE2 NFE2L2 NFIA NFIB NFIC NFIL3 NFKB1 NFXL1 NFYA NFYB NFYC NIPBL NKRF NKX2-1 NOTCH1 NR2C1 NR2C2 NR2F1 NR2F2 NR2F6 NR3C1 NR4A1 NRF1 OSR2 OVOL3 PAF1 PARP1 PAX5 PBX2 PBX3 PCGF2 PGR PHIP PIAS1 PKNOX1 POU2F2 POU5F1 PPARG PRAME PRDM1 PRDM4 PRDM6 PRKCQ PRKDC PROX1 PTTG1 RAD21 RARA RB1 RBL2 RBPJ RCOR1 RCOR2 REL RELA RELB RERE REST RFX1 RFX5 RLF RNF2 RUNX1 RUNX2 RUVBL1 RUVBL2 RXRA RXRB SAP30 SCRT1 SFPQ SIN3A SIRT1 SIX5 SKI SKIL SMAD1 SMAD2 SMAD3 SMAD5 SMARCA1 SMARCA2 SMARCA4 SMARCA5 SMARCB1 SMARCC1 SMC1A SMC3 SMN1 SON SOX13 SOX5 SOX6 SP1 SP5 SP7 SPDEF SPI1 SREBF1 SREBF2 SRF STAG1 STAG2 STAT1 STAT3 SUMO2 SUZ12 TAF1 TAF7 TAL1 TASOR TBL1XR1 TBP TBX21 TBX3 TCF12 TCF3 TCF7 TCF7L2 TEAD1 TEAD2 TEAD3 TEAD4 TET2 TFAP2C TFAP4 TFDP1 TFE3 TGIF2 THAP1 THAP11 THRB TOP1 TP53 TRIM22 TRIM24 TRIM25 TRIM28 TRPS1 TSC22D4 TSHZ1 UBTF USF1 USF2 VDR VEZF1 WT1 XBP1 XRN2 YAP1 YBX1 YY1 ZBED1 ZBED5 ZBTB11 ZBTB12 ZBTB2 ZBTB21 ZBTB25 ZBTB26 ZBTB33 ZBTB40 ZBTB48 ZBTB49 ZBTB5 ZBTB6 ZBTB7A ZBTB7B ZC3H8 ZEB1 ZEB2 ZFP1 ZFP3 ZFP41 ZFP69B ZFP91 ZFX ZGPAT ZHX1 ZHX2 ZKSCAN1 ZKSCAN8 ZMIZ1 ZMYM2 ZMYM3 ZMYND8 ZNF133 ZNF138 ZNF140 ZNF143 ZNF146 ZNF148 ZNF155 ZNF157 ZNF16 ZNF175 ZNF18 ZNF184 ZNF19 ZNF197 ZNF202 ZNF205 ZNF211 ZNF214 ZNF217 ZNF23 ZNF239 ZNF24 ZNF263 ZNF266 ZNF274 ZNF280A ZNF280D ZNF282 ZNF3 ZNF302 ZNF316 ZNF318 ZNF324 ZNF34 ZNF341 ZNF354C ZNF384 ZNF391 ZNF395 ZNF404 ZNF407 ZNF423 ZNF426 ZNF444 ZNF449 ZNF488 ZNF510 ZNF511 ZNF512 ZNF512B ZNF513 ZNF514 ZNF516 ZNF521 ZNF529 ZNF530 ZNF544 ZNF547 ZNF548 ZNF549 ZNF555 ZNF558 ZNF560 ZNF561 ZNF580 ZNF584 ZNF585B ZNF589 ZNF592 ZNF600 ZNF610 ZNF614 ZNF623 ZNF626 ZNF629 ZNF639 ZNF644 ZNF652 ZNF654 ZNF660 ZNF670 ZNF680 ZNF687 ZNF701 ZNF707 ZNF711 ZNF740 ZNF747 ZNF76 ZNF766 ZNF785 ZNF791 ZNF792 ZNF8 ZNF83 ZNF837 ZNF843 ZSCAN16 ZSCAN23 ZSCAN29 ZSCAN5A ZSCAN5C ZSCAN9 ZXDB ZZZ3
Column: 13059_2025_3916_MOESM6_ESM.csv--tf

Genes (85): AHR AR ATF2 ATF4 BHLHE40 CEBPB CEBPG CREB1 CREM CTCF CTCFL E2F1 EBF1 EBF3 EGR1 EGR2 ELF1 EP300 ERG ESR1 ETV1 ETV4 ETV5 FOS FOSL1 FOSL2 FOXA1 FOXA2 FOXA3 GABPA GATA2 GATA3 GRHL2 HLF HNF4A HNF4G JUN JUND KDM5B KLF9 KMT2C MAFF MAFG MAFK MAX MITF MNT MXI1 MYB MYC NFE2 NFIC NFIL3 NFYB NR2F1 NR2F2 NR3C1 PBX2 PGR RAD21 RELA REST RFX1 SMC1A SMC3 SPI1 STAG1 STAT1 TAF1 TAL1 TEAD1 TEAD4 TFAP2C TFE3 TP53 TRIM28 USF1 USF2 VDR YY1 ZBED1 ZNF316 ZNF341 ZNF652 ZNF654
Column: 13059_2025_3916_MOESM7_ESM.csv--tf

Genes (306): ABCC4 ABCC5 ABHD3 ABRAXAS1 ACAD9 ACOX3 ACOXL ACTR8 ADAMTSL3 ADCY4 ADGRE1 ADH7 AGTRAP AHNAK2 AKAP13 AKR1B1 ALDH1B1 ALDH1L1 ANKH ANLN AOPEP AP3D1 AQR ARHGAP12 ARMC8 ASAP2 ATG101 ATP1A2 ATP8A2 AVPI1 AXDND1 B4GALNT3 BIN2 BTN2A1 C16orf95 C1orf87 C20orf96 C3orf22 C5orf46 C6orf62 C6orf89 C9orf78 CA8 CAMK2D CARD8 CARMIL3 CCDC188 CCDC7 CCDC91 CCNY CD200 CDH19 CDKN1A CEP104 CEP78 CEP95 CFAP46 CHST1 CISD1 CLDN14 CLEC16A COL4A2 COLEC11 COMMD9 COPG2 COPS3 COX15 CPD CRLF1 CRLS1 CRYM CSRNP1 CTHRC1 CTSB CTSC CYP24A1 CYTH4 DCAF5 DDAH1 DDX11 DEFB1 DERL1 DHX40 DLG5 DNASE2 DYNC2I1 ECE1 EFCAB13 EFHC1 EHD2 EIF5 ENO1 ENTREP3 EPDR1 EPS15 ERICH1 EVA1C EXOC4 FAM114A2 FAM53C FBXO21 FER1L6 FN1 GALC GASK1B GIGYF1 GIMAP8 GPC2 GRP GSDMC GSTM1 HAAO HLA-DMA HOPX HSDL2 HYDIN IARS1 ICAM1 IFTAP IGFL2 IL16 IL1R2 IL22RA1 IL4R INTS10 ISG20 ITGAL JAK1 JCAD JMJD6 KATNIP KCNE3 KCNMB3 KCTD1 KCTD6 KHNYN KIF6 KLHDC4 KLHL18 KRABD5 KRT73 LAMA2 LAMA3 LAPTM4A LGMN LHCGR LILRB2 LMO7 LPP LYL1 MACROD2 ME3 MEAK7 MED30 MFGE8 MGMT MIA2 MOBP MON2 MPHOSPH6 MPP3 MRE11 MRS2 MTARC2 MTHFS MTPAP MTUS1 MYBL2 MYEOV NBN NCCRP1 NDUFB1 NDUFV3 NEBL NECAB2 NEDD9 NFE2L2 NLRC5 NOD2 NR1H2 NSUN2 NT5DC1 NTPCR NUP50 OMA1 ORC4 P4HA2 PAAF1 PABPC4 PCSK4 PDLIM5 PEX14 PHF21B PHLDB1 PHLDB2 PICALM PIGC PITRM1 PLB1 PLEKHH1 PLXDC1 PLXND1 PODXL POLI PRDM4 PREP PRKCE PRR29 PRSS12 PRSS21 PTGR1 PTK2B QRSL1 RAD51AP1 RAI14 RBCK1 RGS3 RHBDD3 RHOBTB2 RIPK1 RNF19B RNF220 RNFT1 ROBO3 RPL14 RPL3 RPN1 RPS24 RPSA RTN4 RTN4IP1 RYR1 SEC22A SEC61A2 SEPTIN9 SERHL2 SERPINB6 SERPINI1 SETD4 SF3A3 SH3D19 SIPA1L1 SIRT5 SLC14A1 SLC16A12 SLC22A3 SLC9A8 SMAD3 SMIM23 SMPDL3A SMUG1 SND1 SNX19 SPATA20 SPRR3 ST3GAL3 STAMBP STARD3NL STAU1 STK38 SULF2 SVBP SYNE2 TAF1B TARS3 TCEA2 TG THBS4 THNSL2 TICRR TMC8 TMEM176B TMEM63B TMX4 TNNT3 TNPO1 TNS3 TOGARAM2 TOMM6 TOR1AIP2 TRAPPC12 TRIP10 TRMT10A TSPAN14 TTF2 TXNDC16 U2SURP UBAC1 UBC UGP2 UGT2B7 UROS USP38 VOPP1 VPS51 VWA3B WDFY4 WDR18 WDR91 XPOT YAF2 ZNF34 ZNF391 ZNF598 ZNF816 ZNHIT1
Column: 13059_2025_3916_MOESM7_ESM.csv--sQTL_genes

Genes (51): AR ATF1 ATF2 CEBPA CEBPB CREB1 CREM CTCF E2F4 EGR1 EP300 ESR1 FOS FOXA1 FOXA2 GABPA GATA2 GATA3 GLIS1 GRHL2 HLF JUND KDM5B KMT2C MAFK MEIS2 MLLT1 MYB NFE2 NFIB NFKB1 NOTCH1 NR2C2 NRF1 PBX3 PGR PKNOX1 RAD21 RELA REST RNF2 SPI1 SRF STAG1 TAL1 TCF12 TEAD3 THAP11 ZBTB40 ZNF316 ZSCAN29
Column: 13059_2025_3916_MOESM8_ESM.csv--tf

Genes (218): ACBD6 ACOXL ADAMTSL2 ADARB2 ADCY3 ADGRD2 AKAP10 ANKRD44 ANKS6 ANO2 APIP ARHGAP12 ARSB ASAP1 ASTN2 ATP8B3 B4GALT4 BEST3 BIN1 BTN3A3 CCDC122 CCDC14 CCDC7 CDC42BPG CDK5RAP2 CEMIP2 CFAP61 CFAP65 CHCHD6 CHD2 CLCN2 CLDN1 CLDN11 CLEC2A CNOT2 COG2 COL22A1 COP1 COX7A2L CPNE4 CPNE5 CST7 CTTN DDIAS DDX51 DGLUCY DISP1 DMKN DNAJC1 DNM1L DRC8 DUS3L DYNC1I2 DZANK1 EIF2A EIF3G EIF4B ETAA1 ETFA EXOSC1 F3 FAM178B FBN1 FBXL17 FBXO21 FBXO3 FEZ1 FOSL2 FUT8 GABARAPL1 GALNT18 GFPT2 GIGYF2 GLDC GLRX2 GORAB GPHN GRAMD4 HACL2 HDHD2 HELT HIKESHI HSPB7 IGF2BP2 INPP5D KANSL2 KCNMB4 KIF13A KTN1 LARGE1 LRRC1 LY9 MAP9 MARK2 MEF2D MGMT MISO1 MLF1 MLIP MRAS MS4A6E MTA3 MTSS1 MYO1B NCALD NCMAP NEBL NET1 NME7 NOL10 NOSTRIN OTOA PADI4 PANK1 PCED1B PDCD2 PHLDB2 PHLPP2 PIGF PKDCC PLAAT1 PLCB4 PLCL2 PLEKHH1 PLIN5 PLOD2 PLXDC2 POLE4 PREPL PRSS55 PSMD6 PTH2R RAB3IP RARS1 RASAL2 RASSF4 RBM17 RBM19 REG3G RIDA RIPOR2 RNF220 RPH3A RPL22 RPL7L1 RRP15 SCFD1 SEC13 SEC16B SETD9 SETX SHOC1 SHQ1 SIPA1L1 SIX1 SLC13A3 SLC25A13 SLC25A26 SLC25A48 SLC2A10 SLC2A9 SLC33A1 SMC4 SMUG1 SNX6 SPARCL1 SPEG SPMIP9 SPRR3 SPTB STK39 STXBP2 SUSD1 SWT1 SYNGR1 TADA2B TAFA2 TCP11L2 TFCP2L1 TFDP2 TGFBI TGIF1 THNSL2 TINAGL1 TM9SF4 TMBIM6 TMCC3 TMEM116 TMEM177 TMEM18 TMEM44 TMEM63C TNIP2 TPRA1 TRAF3 TRAP1 TRMO TRMU TRPM7 TRPS1 TSHR TSLIG3C TSPAN15 USP6NL UTP23 VPS13B VSNL1 WAC WDR27 WDR35 WNT11 XPO6 YJU2 ZBBX ZDHHC21 ZNF462 ZNF485 ZNF618
Column: 13059_2025_3916_MOESM8_ESM.csv--sQTL_genes

Genes (80): AHR AR ATF2 ATF4 BHLHE40 CEBPB CEBPG CREB1 CREM CTCF CTCFL CUX1 E2F1 EBF1 EBF3 EGR1 EGR2 ELF1 EP300 ERG ESR1 ETV1 ETV5 FOS FOSL1 FOSL2 FOXA1 FOXA2 FOXA3 GABPA GATA2 GATA3 GRHL2 HLF HNF4G JUN JUND KDM5B KLF9 KMT2C MAFG MAFK MAX MITF MLLT1 MNT MXI1 MYC NFE2 NFIC NFIL3 NR2F1 NR3C1 NRF1 PBX2 PGR RAD21 RCOR1 RELA REST RFX1 RFX5 SP1 SPI1 STAG1 TAL1 TEAD1 TEAD4 TFE3 TP53 TRIM28 USF1 USF2 VDR YAP1 YY1 ZBTB33 ZNF316 ZNF341 ZNF654
Column: 13059_2025_3916_MOESM9_ESM.csv--tf

Genes (529): ABCA1 ABCA8 ABCC1 ABCC5 ABCC8 ABHD2 ABHD3 ABI1 ABLIM1 ABLIM3 ACER3 ACKR3 ACP5 ACTG2 ADAM9 ADGRA3 ADGRD1 ADH5 ADHFE1 ADRA1B ADTRP AHNAK2 AHSG AKAP13 AKNAD1 AKR1B1 ALS2CL AMZ2 ANKRD7 ANLN ANO6 ANTXR2 AOPEP AP3B1 APAF1 APBA3 APIP AQR ARHGAP42 ARHGEF10L ARHGEF35 ARMC8 ARPC5 ASCC3 ATL2 ATP5IF1 ATP8A2 AVPI1 AXDND1 BCAN BCL3 BCL6 BEST3 BICC1 BTD C10orf71 C11orf21 C15orf40 C16orf95 C19orf38 C5 C5orf22 C6orf62 C7 CABCOCO1 CADPS2 CAGE1 CAMK2D CAMTA1 CAPN14 CAPN9 CARHSP1 CASKIN2 CASP7 CASP9 CAST CCDC198 CCDC32 CCDC6 CCDC7 CCDC88A CCDC92 CCNY CD36 CD46 CDC42EP4 CDH11 CDHR1 CDKAL1 CELA1 CEP170B CEP192 CFAP299 CFAP45 CFAP46 CHD9 CHI3L1 CHP1 CHSY1 CISD1 CLEC16A CLEC2D CLK3 COL12A1 COL13A1 COL21A1 COQ8A CPD CPED1 CROCC2 CRTAC1 CRYBB2 CTBS CTNNBL1 CTSB CWC15 CXXC1 CYBRD1 CZIB DAGLA DDAH1 DDHD1 DEFB1 DENND1A DGKA DHX40 DICER1 DLG5 DNAH14 DNAH3 DNM1 DOCK1 DOCK2 DOCK9 DOP1A DPH1 DPY19L2 DRAM2 DRC4 DROSHA DTNA DUOX1 DUSP13B DYNC2I1 DZANK1 DZIP3 ECM2 EDC3 EFR3A EIF3E EIF5 ELMOD1 ELP2 ENTPD1 EPDR1 EPHA3 EPHB3 EPS15 ERO1B ETFDH EVC EVL FAM13C FAM204A FAM53C FARS2 FBXO21 FBXO7 FCN2 FCRL2 FDX1 FGD3 FHIP2A FIGNL1 FLVCR2 FLYWCH1 FMN2 FRAS1 FRS2 FYRD1 GALNT13 GALNT8 GASK1B GGTA1 GLT1D1 GNG12 GOLGA5 GOLGA7B GOLGA8A GOLIM4 GPBP1 GPC2 GREB1 GSDMC GYPC GZF1 HDAC4 HDAC5 HEBP2 HERC3 HINT1 HJURP HLA-DPA1 HMGA1 HMGCL HMGN4 HMGXB4 HOMER2 HOPX HYCC1 ICAM1 IFI27 IFT22 IFT27 IFTAP IGSF21 IGSF5 IL16 IL17RC IL18RAP IL1R1 IL1R2 IMMP2L IQCE IRAG2 IRX4 IRX5 ITGB1BP1 ITGB6 ITGB8 ITPA IYD JCAD KALRN KANK1 KATNAL2 KATNIP KCNAB1 KCNG1 KCNK15 KCNMB3 KCNT2 KCTD1 KDM2B KIAA0040 KLF13 KLF3 KLK2 KMT2B KNG1 KRT73 KSR2 LAMA4 LAMB1 LAMC3 LAPTM5 LDB3 LEMD1 LGR4 LHCGR LINGO1 LONRF1 LOXL2 LPCAT1 LRRC72 LTBP2 LTO1 LY6H LYL1 MALT1 MAP4K5 MARK2 MBOAT1 MBP MBTPS1 MCM4 MED12L MED17 MEGF11 METTL15 MFSD1 MGMT MICOS10 MICU1 MIER1 MIPEP MIPOL1 MKRN1 MLXIPL MORC1 MPP3 MRAP2 MROH2A MRPL37 MRPL43 MTFR1L MTHFD1L MTHFD2 MTHFS MTRR MYCBPAP MYH9 MYO18A MYPN NAA38 NADSYN1 NAP1L1 NCOA3 NCS1 NDUFA5 NDUFS5 NFAM1 NFE2L2 NIBAN1 NIT2 NME7 NNMT NOAZFP NOL10 NOSTRIN NPRL3 NQO2 NR1H4 NRAP NRCAM NSMCE4A NTSR1 NUBPL NUP93 NUP98 ODF4 OGFRL1 PACRG PALD1 PARP4 PCED1B PCNX2 PDE8A PDLIM5 PFKFB3 PHF20L1 PICALM PIP4P2 PIP5K1C PITRM1 PKP2 PLOD2 PNPLA1 PODXL PON3 PPARG PREPL PREX1 PRIMA1 PRKCE PRKD2 PSD PSD3 PSMA4 PTGR1 PTGS1 PTPN4 PTPRZ1 RAB35 RAB38 RAB8B RABGAP1L RAE1 RALGPS1 RARS1 RASGRP3 RBCK1 RBM17 RBM25 RBP1 REPS1 RERE REV3L RGL1 RHCG RHEB RIN3 RIPK1 RIPOR3 RNF111 RNF144A RNF144B RNF216 RNF220 RORA RPN1 RPP40 RPS14 RREB1 RTF2 RYR1 SAA1 SARDH SDHAF4 SEC61G SERINC2 SERPINF1 SERPINH1 SERPINI1 SETD3 SGCG SGSM2 SH3TC2 SHTN1 SIMC1 SLC13A3 SLC15A2 SLC22A14 SLC22A16 SLC22A3 SLC24A3 SLC25A48 SLC39A8 SLC44A3 SLC4A8 SLC52A3 SLCO6A1 SLN SLX9 SMAD3 SMAD4 SMPDL3A SMYD1 SND1 SNRPA1 SNTG1 SNX29 SNX6 SPAG1 SPAG9 SPATA17 SPATA6 SPATS1 SPDL1 SPRED2 SPTA1 SQOR SRA1 STK3 STK32C STK38 STXBP6 SULF2 SWAP70 SYNE1 SYNE2 SYT16 TAPBP TBC1D21 TBC1D4 TBC1D7 TBC1D8 TBCK TCIRG1 TCP11L2 TCTN3 TDRP TENT2 TES TEX35 TFDP2 THADA THBS4 THEM4 TMC8 TMEM106B TMEM119 TMEM176B TMEM18 TMEM220 TMEM254 TMEM273 TMEM51 TMEM63C TMPRSS4 TNFRSF10C TNFRSF1B TNFSF12 TNKS2 TNNT2 TPBG TPCN2 TRAF1 TRIP12 TRMT10A TRMT61B TSC22D1 TSPAN9 TTF2 TTLL13 TUFT1 U2SURP UAP1 UBAC2 UBE2L3 UMAD1 UPK3A URB1 USP10 USP15 VAMP4 VEGFA VIRMA VNN1 VNN2 VPS13B VPS16 VPS8 WARS1 WASHC3 WDR18 WDR86 WDR93 WHRN XKR8 XPNPEP3 XPO6 YBX3 ZDHHC6 ZFTRAF1 ZNF226 ZNF34 ZNF438 ZWINT
Column: 13059_2025_3916_MOESM9_ESM.csv--sQTL_genes

Genes (70): AR ARNT ATF2 ATF4 CEBPA CEBPB CREB1 CREM CTCF E2F4 E2F7 EBF3 EGR1 EP300 ESR1 FOS FOXA1 FOXA2 GABPA GATA2 GATA3 GLIS1 GRHL2 HLF INTS13 JUND KDM5A KDM5B KMT2C LEF1 MAFF MAFK MEIS2 MITF MLLT1 MYB NFE2 NFIB NFKB1 NOTCH1 NR2C2 PBX2 PBX3 PGR PKNOX1 RAD21 RB1 RELA REST RFX1 RFX5 RNF2 SOX6 SP7 SPI1 SRF STAG1 STAT3 TCF12 THAP11 TRIM24 USF1 USF2 VDR YY1 ZNF24 ZNF316 ZNF513 ZNF600 ZNF629
Column: 13059_2025_3916_MOESM10_ESM.csv--tf

Genes (302): ABCC9 ACBD6 ACP3 ACSS3 ACTN1 ADAMTSL2 ADARB2 ADCY3 ADGRD2 ADIPOR2 AFAP1 AK5 AKAP10 AKR1C1 AKR1E2 ALDH1L1 ALDH2 ANKRD44 ANO2 ANO6 ANTXR1 ARHGAP40 ARSB ASAP1 ASTN2 ATP1A4 ATP8A2 ATP8B3 B4GALT4 BEST3 BIN1 C7 CAPN14 CCDC122 CCDC14 CCDC198 CCDC33 CCDC7 CCDC90B CCNL1 CD8B CDC42BPG CDK5RAP1 CEMIP2 CEP112 CERS3 CFAP54 CFAP61 CHTF8 CLCN2 CLDN1 CLDN11 CLEC2A CNKSR3 CNOT2 COG2 COL22A1 COPS3 CORO2B COX10 CPNE4 CPNE5 CST7 CTTN CYRIB CYTH1 DCP1B DDX51 DEFA3 DENND3 DGAT2 DGLUCY DISP1 DMKN DNM1L DNPEP DOCK5 DPY19L2 DPY19L4 DRC8 DROSHA DUS3L DVL3 DYNC1I2 DZANK1 EIF2A EIF3B EIF4B ELAPOR1 ELP1 ENPP2 EPB41L4A ETAA1 ETFA EXOSC1 F3 FBH1 FBXL17 FBXO3 FERMT2 FEZ1 FLNB FMO2 FOSL2 FRS2 FTCDNL1 FUT8 GALNT18 GEM GFPT2 GGTA1 GHR GIGYF2 GLDC GLRX2 GPHN GRAMD4 GRID1 GSDMC HAAO HACD1 HACL2 HDAC7 HDHD2 HELT HIKESHI HLTF HYDIN IMMP1L INPP5D IVD KALRN KCNAB1 KCNK15 KCNMB4 KIF13A KIF16B KTN1 LAMC1 LARGE1 LIPA LRRC1 LY9 MAP9 MARK2 MDGA2 ME3 MGMT MISO1 MLF1 MLIP MREG MRPL55 MS4A13 MS4A6E MTA3 MTHFD2L MTHFS MTSS1 MTURN MUC19 NCMAP NDUFB9 NEBL NET1 NINJ2 NIPSNAP3B NMI NOD1 NOSTRIN NTRK3 OTOA PADI4 PAQR6 PAWR PCED1B PHLDB3 PHLPP2 PIGF PKDCC PLAAT1 PLCB4 PLCL2 PLD1 PLOD2 PLSCR1 PM20D2 PMS1 POLE4 PPP2R5E PREPL PRKCI PRSS55 PSMD6 PTH2R PTPN18 RARS1 RASAL2 RASSF4 RBM17 REG3G RGSL1 RIDA RIPOR2 RNF149 RNF220 RNFT1 RPH3A RPL22 RPL7L1 SACK1B SCFD1 SCYL2 SEC13 SERGEF SERPINB8 SERPINI1 SETD9 SETX SFSWAP SIPA1L1 SIX1 SLC16A7 SLC24A3 SLC25A13 SLC25A26 SLC25A48 SLC2A10 SLC2A9 SLC30A6 SLC33A1 SLC35G2 SLC38A1 SMC4 SMUG1 SNX6 SPARCL1 SPEG SPINK5 SPMIP9 SPRR3 SPTBN1 SRP54 ST3GAL1 ST6GAL2 STXBP2 SUSD1 SWAP70 SYNE2 SYNGR1 TADA2B TAFA2 TARS3 TBCK TCP11L2 TFDP2 TGFBI TGIF1 THADA THNSL2 THUMPD2 TINAGL1 TM9SF4 TMED4 TMEM106C TMEM116 TMEM163 TMEM229B TMEM260 TMEM263 TMEM44 TMEM63C TMX4 TNIP2 TPGS2 TPRA1 TRAF3 TRMU TRPM7 TRPS1 TSHR TTLL12 TXNRD2 UBAC2 USP6NL UTP23 VPS13B VSNL1 VWA3B WAC WDR35 WHRN WNT11 XPO6 YJU2 YLPM1 ZBBX ZBTB1 ZDHHC21 ZNF462 ZNF485 ZSCAN18
Column: 13059_2025_3916_MOESM10_ESM.csv--sQTL_genes

Genes (235): ADNP AHR AR ARNT ATF1 ATF2 ATF3 ATF4 BATF BCL3 BCLAF1 BHLHE40 BRD4 CEBPA CEBPB CEBPG CHD2 CREB1 CREB3 CREB3L1 CREM CTCF CTCFL CUX1 E2F1 E2F4 E2F6 E2F8 E4F1 EBF1 EBF3 EGR1 EGR2 ELF1 ELK1 ELK4 EP300 ERG ESR1 ESRRA ETS1 ETV1 ETV4 ETV5 ETV6 EZH2 FLI1 FOS FOSL1 FOSL2 FOXA1 FOXA2 FOXA3 FOXK2 FOXM1 GABPA GABPB1 GATA1 GATA2 GATA3 GATA4 GLIS1 GLIS2 GMEB2 GRHL2 HDAC2 HEY1 HLF HNF1A HNF4A HNF4G HOXB13 HSF1 IKZF1 INTS11 INTS13 IRF1 IRF2 IRF4 JMJD1C JUN JUNB JUND KDM4A KDM5B KLF1 KLF10 KLF11 KLF13 KLF16 KLF4 KLF6 KLF9 KMT2C MAFF MAFG MAFK MAX MAZ MECP2 MED1 MEF2A MEIS2 MITF MLLT1 MNT MXI1 MYB MYBL2 MYC MZF1 NELFE NFATC1 NFATC3 NFE2 NFIA NFIB NFIC NFIL3 NFYA NFYB NFYC NR2C1 NR2C2 NR2F1 NR2F2 NR2F6 NR3C1 NRF1 OSR2 PAX5 PBX2 PBX3 PGR PIAS1 PKNOX1 POU2F2 PPARG PRDM1 RAD21 RBPJ RCOR1 RELA RELB REST RFX1 RFX5 RNF2 RUNX1 RUNX2 RXRA RXRB SCRT1 SFPQ SIN3A SIX5 SKIL SMAD5 SMC1A SMC3 SOX5 SOX6 SP1 SP2 SP5 SPI1 SREBF2 SRF STAG1 STAG2 STAT1 STAT3 SUMO2 TAF1 TAL1 TBP TBX21 TBX3 TCF12 TCF3 TCF7 TCF7L2 TEAD1 TEAD3 TEAD4 TET2 TFAP2A TFAP2C TFAP4 TFDP1 TFE3 TGIF2 THAP11 THRB TP53 TRIM28 USF1 USF2 VDR VEZF1 XBP1 YAP1 YY1 ZBED1 ZBTB12 ZBTB33 ZBTB6 ZBTB7A ZEB1 ZFP69B ZKSCAN1 ZKSCAN8 ZMYM3 ZNF143 ZNF146 ZNF16 ZNF18 ZNF184 ZNF24 ZNF263 ZNF316 ZNF324 ZNF341 ZNF444 ZNF449 ZNF580 ZNF600 ZNF610 ZNF623 ZNF629 ZNF652 ZNF654 ZNF660 ZNF76 ZSCAN29
Column: 13059_2025_3916_MOESM11_ESM.csv--tf

Genes (92): ARNT2 ATF3 BACH1 BACH2 BATF BATF3 BHLHE40 BNC2 CLOCK CREB3L4 CREM CTCF CTCFL EGR1 ELF1 ELF2 ELF4 ELK3 ELK4 ERF ESR2 ESRRA ESRRB ETS1 ETS2 ETV1 ETV2 ETV4 ETV6 FEV FLI1 FOS FOSL1 FOSL2 FOXA1 FOXA2 FOXA3 FOXB1 FOXC1 FOXC2 FOXD1 FOXG1 FOXI1 FOXK1 FOXK2 FOXL1 FOXN3 FOXO4 FOXO6 FOXP1 FOXP2 GABPA GATA1 GATA2 GATA4 GATA5 GATA6 HES1 HES2 HES5 HEY1 HEY2 JDP2 JUNB JUND KLF16 MAFF MAFK MAX MNT MYC MYCN NFE2 NR2C1 NR2F1 NR2F2 NR4A1 NR5A1 NRL RORA RORB SOHLH2 SPIB SREBF1 SREBF2 TCF4 TFEB TRPS1 USF2 XBP1 ZBTB7A ZEB1
Column: 13059_2025_3916_MOESM12_ESM.csv--JASPAR_TF

Genes (25): CREB1 CTCF EGR2 ERG ESR1 FOXA1 FOXA2 GABPA GATA3 GATA4 JUN MAFG MXI1 MYC NFE2 RAD21 RELA REST SPI1 STAG1 TAL1 USF1 YAP1 ZNF316 ZNF654
Column: 13059_2025_3916_MOESM12_ESM.csv--ChIPped_TF

Paper: PMC12888418
